Paper: PMC12626886
Source: Rummagene, which extracts columns of genes from supplementary tables. Genes are given as human symbols even where the study used another organism, and not in the table's order.

Column: 41477_2025_Article_2138.nxml-Table_1-Protein
Genes (21): AAAS, GLE1, NDC1, NUP107, NUP133, NUP155, NUP160, NUP188, NUP205, NUP210, NUP214, NUP35, NUP43, NUP54, NUP58, NUP62, NUP85, NUP88, NUP98, RAE1, SYNE2
